Paper: PMC10289665
Source: Rummagene, which extracts columns of genes from supplementary tables. Genes are given as human symbols even where the study used another organism, and not in the table's order.

Column: sciadv.adg4011_sm.pdf-38-Gene_name
Caption: Figs. S1 to S21Legends for tables S1 and S23Tables S2 to S22, and S24 to S27References  Click here for additional data file
Genes (10): JPH1 MBL2 CHST5 GRINA NXT2 HAGH ACAA2 PDHX HK2 PAK3
